Source: Rummagene, which extracts columns of genes from supplementary tables. Genes are given as human symbols even where the study used another organism, and not in the table's order.

Genes (6): EGFR, NTRK1, LMNA, EML4, BRAF, KIAA1549
Column: 41467_2018_4650_MOESM6_ESM.xlsx-Supplementary_Data_3-Unnamed_7
Caption: the EGFR kinase domain in all ten tumors (Table 1; Fig. 1; Supplementary Data **3**)  Supplementary Data 3

Genes (5): TPR, BRAF, NTRK3, EGFR, NTRK1
Column: 41467_2018_4650_MOESM6_ESM.xlsx-Supplementary_Data_3-Unnamed_11
Caption: the EGFR kinase domain in all ten tumors (Table 1; Fig. 1; Supplementary Data **3**)  Supplementary Data 3

Paper: PMC6006309
